Gene lists read by software from the paper's tables and supplementary files (Rummagene). Names were converted to human gene symbols, whatever the organism studied; row order is not kept.

Genes (6): GAPDH IGFBP3 IL10 IL6 MMP13 MMP3
Column: cimb-48-00054.nxml-Table_1-Gene

Paper: PMC12840455
